Paper: PMC9492672 (part 27 of 35)
Gene lists read by software from the paper's tables and supplementary files (Rummagene). Names were converted to human gene symbols, whatever the organism studied; row order is not kept.

Column: 41467_2022_33140_MOESM5_ESM.xlsx-322320_3_data_set_6842449_rh6lh-NEU_Knn_m15
Caption: segregation, we identified pathways that are differentially weighted in each microglia subtype using gene module**2**  Supplementary Data 2
Genes (473): AAK1, AASS, ABAT, ABI2, ABL2, ACD, ACSL4, ACTG2, ACTN4, ACTR3B, ADAM10, ADAM2, ADAMTS3, ADAMTS8, ADCY5, ADORA2A, AEN, AGFG2, AHCYL1, AHI1, ALDH18A1, ALPK2, ANKK1, ANKRD42, ANKS4B, ARF4, ARFGEF3, ARG2, ARHGAP27, ARHGEF3, ARID3B, ARIH1, ARL5B, ARPC2, ASAH1, ASPHD1, BAALC, BAG2, BAIAP2, BAZ2B, BCR, BDNF, BLOC1S6, BNIP3L, BRAF, BSPRY, BTAF1, BTBD10, BTG2, C17orf67, C3orf70, CA5B, CAB39L, CACNA1H, CACNG4, CACNG5, CALCRL, CAMKMT, CAP1, CAPRIN2, CASZ1, CAV1, CAVIN4, CBARP, CCDC42, CCDC62, CCDC88C, CCM2, CCN1, CCNO, CD58, CELF1, CENPU, CEP126, CEP128, CFAP73, CHRM4, CHRNA10, CIART, CIMAP2, CIMIP4, CLDN7, CLRN1, CMC2, CNGB1, CNST, COCH, COL4A1, COQ10B, CPA3, CPB1, CPD, CPEB4, CREM, CRY2, CRYBG3, CTBS, CTTNBP2NL, CUZD1, CX3CL1, CYP46A1, CYP51A1, CYP7A1, CYP7B1, CYRIA, DACH1, DACT2, DCD, DCUN1D3, DENND1B, DIPK1A, DIRAS3, DNAH17, DNAJA1, DNAJA4, DNAJB5, DNAJC1, DNAJC21, DNASE2B, DPAGT1, DPY19L2, DRD1, DRD2, DRD3, DYNC1LI1, DYRK3, ECE1, EFCAB13, EGR4, EIF2AK3, ELL2, EML1, ENTPD3, EPB41, EPSTI1, ERF, ESYT2, ETF1, ETV3, ETV5, EYA2, FAM237A, FAM76A, FBXO32, FBXO33, FDFT1, FDX1, FEZF1, FH, FHDC1, FIG4, FKBP1A, FLCN, FOS, FOSB, FOSL2, FOXO1, FOXP2, FRK, FRMD7, FXYD4, FZD3, G6PC2, GALNT10, GAREM1, GCH1, GEM, GFPT2, GHRL, GNAL, GNB5, GNG7, GOLPH3, GPC3, GPR12, GPR6, GRAMD2A, GSPT2, GZF1, HABP4, HDAC5, HMGCR, HMGCS1, HNRNPLL, HOMER1, HSPH1, IFRD1, IL12A, IL17RE, IL20RA, INF2, INS, INSIG1, IRS2, IRX6, ITPKA, IVNS1ABP, IYD, JCAD, KCNH4, KCNK4, KCTD17, KDM5B, KIF24, KIF2C, KIF5C, KLHL15, LACRT, LAMB2, LBH, LDAF1, LDLR, LHFPL7, LIFR, LKAAEAR1, LONRF1, LONRF2, LPL, LRRC52, LSS, MAN2B2, MAP3K13, MAP7D3, MAPK1, MAPK4, MAPRE1, MBNL2, MCL1, MDFIC, MEF2D, MEIS2, MIDEAS, MIDN, MINDY2, MINDY4B, MMD2, MME, MN1, MOB3B, MORN4, MPPE1, MPST, MRPL9, MSANTD3-TMEFF1, MSH3, MTF2, MTURN, MUC15, MUCL1, MVB12B, MXD1, MYRF, NBEAL1, NCF4, NDEL1, NETO1, NF1, NFAT5, NFATC2, NFKB1, NKRF, NLRP14, NOCT, NPAS4, NPPA, NPTX2, NR4A1, NR4A3, NRBF2, NSUN6, NT5DC1, NTRK2, ONECUT2, OSBPL8, OSTF1, OTOF, OXCT1, P4HB, PABIR2, PABPC1, PANX1, PCP4L1, PCSK1, PDCD1, PDE10A, PDE1B, PDE6B, PDIA5, PDLIM5, PDXK, PEAK3, PELI1, PER1, PER2, PEX14, PEX5, PHEX, PHLDB3, PIGG, PKP3, PLAC8L1, PLB1, PLK3, PMEPA1, PMM2, PNPLA8, POLR2A, PPM1D, PPP1R16B, PPP1R1B, PPP2R2A, PPP3R1, PREPL, PRRX2, PSME4, PTGR3, PTPN1, PTPN5, PTPN7, R3HDM2, RAB30, RABGEF1, RACGAP1, RADX, RALGAPA1, RAP1B, RAP1GAP, RARB, RASD2, RASGRP2, RBM26, RCBTB2, REL, RGS2, RGS9, RHEB, RIC8B, RLF, RNF115, RNF139, RNF19A, ROCK2, RPF1, RPS6KA3, RPS6KA5, RTF2, RUFY4, RXRG, S100PBP, SACK1D, SAMD13, SAMD4B, SARAF, SAXO4, SAXO5, SCIN, SCN4B, SCYL1, SDCBP, SEC16B, SEL1L2, SERINC2, SERPINE2, SESN2, SEZ6L2, SGK3, SGO1, SH3RF2, SIK2, SIK3, SIM1, SKIL, SLC10A2, SLC22A23, SLC25A25, SLC30A4, SLC30A5, SLC35D3, SLC37A1, SLC38A2, SLC6A17, SLC9A5, SLC9A7, SLCO5A1, SLMAP, SMAD2, SMAP2, SMIM19, SMIM35, SNTB2, SPATA1, SPATA2L, SPOCK2, SPRED1, SPRED2, SQLE, SQSTM1, SREBF2, SRGAP1, SRPK1, SSU72, STAC3, STARD4, STAT6, STC1, STK17A, STK24, STK3, STRIP2, STRN, SYAP1, SYNDIG1L, SYNJ1, TAMALIN, TARS1, TBC1D10C, TBC1D21, TCAF1, TDP2, TDRKH, TENT5A, TET3, TGFBI, TIPARP, TJP1, TMEM131, TMEM39A, TMEM41B, TMPRSS4, TMPRSS6, TOMM70, TPCN1, TPM1, TPM4, TRAF5, TRIM72, TRIM9, TSC22D4, TSHZ1, TTC12, TTC19, TXN, UAP1, UBE2B, UBE2QL1, UBR4, USP36, USP46, VAMP3, VCL, VPS37B, WDR44, WIPF3, WNT6, XIRP2, XKR9, XPO6, XRCC3, YME1L1, ZBTB10, ZBTB11, ZBTB35, ZC3H12C, ZDBF2, ZFP69B, ZNF184, ZNF331, ZNF394, ZNF697, ZNF710, ZNF789, ZSWIM6, ZW10

Column: 41467_2022_33140_MOESM5_ESM.xlsx-322320_3_data_set_6842449_rh6lh-NEU_Knn_m16
Caption: segregation, we identified pathways that are differentially weighted in each microglia subtype using gene module**2**  Supplementary Data 2
Genes (358): AADACL3, AANAT, ABCA13, ABCB5, ACP3, ADA2, ADAM32, ADGRF1, ADGRG4, AGRN, AK7, AK9, AKIRIN1, AKR1D1, ALLC, ANKLE1, ANXA13, ANXA9, AP5Z1, ARID5B, ARL14EPL, ARRDC5, ARSI, ART1, ASB11, ASB6, ASGR1, ASIC1, ASZ1, ATP6V0A4, ATP6V0D2, ATP6V1C2, AUNIP, AVP, BCKDK, BCL2L14, BEND2, BEST3, BEST4, BHMT, BKGD, BPIFC, BRD9, C19orf47, C1QTNF1, C5orf34, C6, C8A, CABP5, CALR3, CAPN9, CASQ1, CATSPERT, CCDC152, CCDC172, CCDC178, CCDC78, CCN6, CD101, CD300LG, CDCP1, CDH1, CENPH, CENPK, CES4A, CFAP276, CFAP74, CFAP95, CFAP96, CHD5, CHODL, CHRNA9, CHRNB1, CIB4, CLDN10, CLDN16, CLIC2, CLPB, CNBD1, CNGB3, COL22A1, CPAMD8, CPVL, CR2, CREB3L4, CTF1, CXCL17, CXorf58, CYB5D2, CYB5R3, CYP2B6, CYTIP, DCDC1, DCST2, DKK4, DNAH3, DNAH8, DNAI2, DNAJC12, DNAJC5B, DOK3, DRC7, DZANK1, EHD2, EHHADH, EIF3F, ENPP6, EPYC, ERBB2, ESCO2, EVC2, EXO1, F8, FAM186A, FBLN1, FCRL1, FER1L6, FLACC1, FOXJ1, FRMPD2, FYTTD1, GALNTL5, GGT5, GINS1, GLOD5, GNPAT, GNPDA1, GPATCH3, GRHL2, GRTP1, GRXCR2, GTF2A1L, GUCY2C, GZMK, H1-2, HAO1, HCK, HCRTR1, HEMGN, HKDC1, HLA-DRB5, HNF1B, HSD17B2, HSF4, HSH2D, IDO2, IFI30, IFIT3, IL19, IL9R, INPP1, IQCM, IRF2BPL, ISG15, ITGA2B, ITGAD, ITGAL, ITPR3, KIAA0586, KIF14, KIFC1, KLRF1, KNTC1, KRT83, KYNU, LAT, LDB1, LGALS2, LMNTD1, LNPEP, LRP2BP, LRRC34, LRRC74A, LTB, LYSET, MAJIN, MARVELD3, MAZ, MEI1, MEIOB, MELK, METTL27, MGP, MGST1, MINPP1, MITD1, MLF1, MMP20, MND1, MOB3C, MORN2, MROH2B, MSRB2, MUS81, MXRA8, MYH14, MYH15, MYO10, MYO1F, MYO1G, MYO1H, MYO7B, MYOM3, MYOZ3, MYPN, NAA35, NAGA, NCSTN, NFAM1, NFE2, NIBAN1, NLRP11, NLRP5, NOP9, NOX1, NOXRED1, NR0B1, NR2F6, NRK, NUBP2, NXPE4, OGDHL, OOSP2, PABPC1L, PALM3, PARPBP, PCGF1, PCOLCE2, PGPEP1L, PGRMC2, PIH1D1, PIH1D2, PIK3R4, PKHD1, PLET1, PMCH, PMEL, PMF1, PNMA5, POF1B, PRICKLE3, PROZ, PRPH2, PRR5, PRSS56, PRTN3, PTPN22, RAB34, RAB40A, RALB, RANBP17, RASGRP4, RBFA, RBP7, RDH13, RFX7, RIBC2, RIPOR3, RNF187, RTL10, SACK1F, SAMD14, SCEL, SDR16C5, SDR39U1, SEMA4C, SGCA, SHCBP1, SHCBP1L, SIRPD, SIX1, SLC15A5, SLC16A5, SLC1A4, SLC22A1, SLC28A3, SLC29A3, SLC36A3, SLC39A13, SLC5A10, SLC5A12, SLCO6A1, SMAGP, SOWAHA, SOX30, SP7, SPACA7, SPAG16, SPATA16, SPINK4, SPMAP1, SPMAP2L, SPMIP11, SPNS3, SPSB2, SREK1IP1, SSR2, SSTR4, ST6GALNAC1, STARD8, STKLD1, STOML3, SULT2A1, SULT2B1, SYDE1, TAF9B, TAGLN2, TAS1R1, TCEAL8, TCIRG1, TDRD10, TEAD3, TEK, TEKT5, TEX14, TEX36, THAP8, THEMIS2, TICRR, TIMM50, TLE6, TMCO5A, TMEM116, TMEM123, TMEM158, TMEM184A, TMEM212, TMEM220, TMLHE, TMPRSS15, TNFSF11, TNS2, TOR1AIP2, TREX1, TRIM40, TRUB1, TSPAN12, TUBB6, TXNDC15, UAP1L1, UGT2B4, UPF2, USH2A, USP13, USP30, VSX2, VTCN1, WDR48, WFDC1, WNT8A, WNT8B, YAP1, ZBTB45, ZDHHC21, ZGRF1, ZNF136, ZNF316, ZNF654

Column: 41467_2022_33140_MOESM5_ESM.xlsx-322320_3_data_set_6842449_rh6lh-NEU_Knn_m17
Caption: segregation, we identified pathways that are differentially weighted in each microglia subtype using gene module**2**  Supplementary Data 2
Genes (396): AATF, ABCB4, ABCC3, ABCG4, ACACB, ACOT11, ADAM12, ADAMTS2, ADAMTSL5, ADARB1, ADGRL3, AMPD3, ANGPT1, ANGPT2, ANKRD13A, AP1S3, AR, ARAP1, ARHGAP24, ARHGEF10L, ARHGEF26, ARID3C, ARSD, ASAP3, ATL2, ATXN7L1, AXDND1, BCAM, BEAN1, BHLHE22, BHLHE41, BMP1, BNIP5, C20orf202, C22orf23, C4BPB, CABLES1, CABP1, CABP7, CACNA1G, CACNA2D1, CACNG2, CAPN2, CCDC63, CCDC69, CCN5, CD99, CDH24, CDHR3, CDR2L, CEL, CETP, CFAP299, CFAP99, CHRDL2, CIDEA, CLDN2, CLTCL1, CMTM4, CNPY1, CNTFR, CNTROB, COL3A1, COL4A5, CPLX3, CRABP1, CREB3L3, CRHR2, CRMP1, CSDC2, CTBP2, CTXN2, CUBN, CXCR4, CYGB, CYP26B1, CYP2S1, CYTH1, DAPK2, DCDC2, DCHS1, DCLK3, DDX31, DDX59, DENND3, DISP3, DNAI1, DOCK7, DOP1B, DSC3, DTX1, DUOX2, DUOXA1, DUOXA2, DUSP10, ELAPOR2, EMILIN1, EML5, ENOSF1, EOMES, EPHA4, EPOR, EPS8, ERICH2, ESPN, EXPH5, EZR, FADS6, FAM107B, FAM117A, FAM131C, FAM151A, FAM163A, FAM174C, FAM89A, FGD3, FGF2, FGF5, FRMD3, FRMPD3, FRMPD4, FST, FUCA2, FYCO1, GAS2, GATAD2A, GJA10, GLP1R, GOLT1A, GPLD1, GPR153, GPR156, GPR157, GPR176, GPR26, GREB1L, GRID1, GRID2, GRK5, GRM2, HDAC9, HIPK2, HLA-DQB2, HNF4G, HOMER2, IFFO2, IFT27, IGDCC3, IGFBPL1, IGFN1, IGSF10, IMP3, INPP5J, IQCK, IQSEC1, IRAK2, IRX1, IRX2, IRX3, IRX5, ISG20, ISOC1, ITGA5, ITGA7, ITGAV, ITGBL1, ITPRID2, JAG1, JUP, KCNC4, KCND3, KCNE4, KCNG4, KCNH2, KCNQ4, KCNS3, KCTD15, KIF19, KIF21B, KIFC3, KLHDC8A, KLHL3, KLRD1, KY, L1TD1, LBX1, LEMD1, LGI2, LGSN, LHX1, LHX5, LHX8, LHX9, LIPG, LIPH, LMAN1L, LMO2, LMX1A, LTBP2, LTBR, MAN1A1, MAP3K14, MAP3K9, MAPK9, MAPKAPK2, MEGF10, MGAM2, MICALL1, MMP27, MORC4, MPP3, MSI2, MTFP1, MTMR4, MTSS1, MXD4, MYBPC3, MYO1C, NAT16, NCAPG2, NDST4, NECTIN2, NEK7, NID1, NKX2-1, NMNAT3, NNAT, NOS1AP, NRTN, NRXN1, NT5C1A, NTMT2, NTN1, NUAK2, NXN, NXPH1, OLFML2A, OR2AG1, OR2AG2, ORAI1, OSBPL5, OXSR1, OXTR, P4HA3, PACC1, PACSIN2, PAK1, PAK5, PAX2, PAX3, PAX9, PCDHB13, PCSK9, PDILT, PDZK1, PEA15, PEAK1, PELI2, PELI3, PENK, PKIB, PKP4, PLA2G2F, PLEKHD1, PLEKHO2, PLSCR5, PNPLA1, PNPLA5, POFUT3, POMC, PPARA, PPARD, PPARG, PPFIBP2, PPIC, PPM1B, PPME1, PRIMA1, PRKCD, PROKR1, PRPS2, PRR35, PTH1R, PTPRU, PTX3, PVRIG, RASSF8, RCAN1, RET, RETREG1, RGL3, RGS7BP, RHCG, RILP, RPH3A, RREB1, SACK1G, SAMD3, SAP30, SCD, SCNN1A, SCRT2, SEMA3F, SEMA4D, SH3PXD2A, SH3PXD2B, SHC4, SIPA1L3, SKOR1, SLA, SLC12A1, SLC16A13, SLC17A6, SLC25A15, SLC27A2, SLC2A10, SLC38A5, SLC46A2, SLC4A8, SLC5A8, SLCO1B1, SLCO4C1, SMPX, SOCS2, SORCS3, SPATA7, SPRY1, SPSB1, SRRM3, ST14, ST18, ST6GAL1, STXBP4, SUCLG2, SVOPL, SYNE3, SYT10, SYT2, TAC3, TBC1D2B, TBC1D4, TBX1, TBX21, TCF7L2, TDRD5, TFAP2A, TFAP2B, TFAP2D, TG, TGOLN2, TLL2, TMC3, TMCO4, TMEM114, TMEM117, TMEM132E, TMEM164, TMIGD2, TMPRSS3, TNFRSF1B, TNS1, TNS3, TOM1, TOM1L1, TPBG, TRIM29, TRIM58, TRIM67, TRPC7, TRPM8, TTC29, TTLL6, TTYH2, TYMS, UBASH3A, UBL3, UBXN2A, UGT2A1, UROC1, USP24, VANGL2, VCAN, VEGFC, VLDLR, WDR72, WHRN, WNT5A, XDH, ZFHX3, ZFHX4, ZNF385C, ZNF423, ZNF462, ZNF521, ZNF660, ZRANB1

Column: 41467_2022_33140_MOESM5_ESM.xlsx-322320_3_data_set_6842449_rh6lh-NEU_Knn_m18
Caption: segregation, we identified pathways that are differentially weighted in each microglia subtype using gene module**2**  Supplementary Data 2
Genes (264): ABCA4, ABCC4, ABTB2, ACSL1, ACSL5, ACTN2, ADAMTS15, ADAMTS9, ADAMTSL1, ADCYAP1R1, ADGRG6, ADRA2B, AGPAT4, AGTR1, AIPL1, AKR1C2, AKR1C3, ALDH1A3, AMOTL1, ANKRD2, ANXA2, ANXA3, ARHGAP29, ARHGAP6, ARHGEF7, ARTN, ASB18, ASTL, ATAD2, ATP10A, ATP11C, ATP8B4, BCL2, BPNT2, C11orf87, C1QL1, C2CD2, C7orf33, CAPN5, CASQ2, CAV3, CCDC112, CCDC136, CCDC88B, CD226, CD74, CDCA7L, CDKL5, CDKN1C, CDKN2A, CDR2, CHIT1, CHRNA2, CHRNA4, CIITA, CILK1, CIT, CLMN, CLYBL, COL4A3, COL4A4, COL5A3, COL6A5, COTL1, CPNE7, CPSF3, CRLF1, CTNNBIP1, CYBRD1, CYP27C1, CYP2J2, DAGLA, DDAH1, DEPDC1B, DGKH, DIPK1C, DLL1, DTX2, DYNC1I2, EFCAB14, EGLN3, ELOVL7, ENAH, ENPP1, ENTREP1, EPHX2, EPN3, ERN1, FAM20C, FEM1C, FNDC1, FSHR, FUT8, FZD6, GBX2, GCA, GDF6, GDF7, GPAT2, GPR139, GRB10, GRID2IP, GRIN2D, HAS2, HCN4, HEG1, HMG20B, HOXD1, HS3ST1, HS3ST3B1, HTR7, IHH, IL15, IL18R1, IL1R1, IL36R, IL4R, IL5RA, ILDR2, IRAG1, ITGB1BP1, ITSN2, KCNG1, KCNH6, KLK15, KYAT3, LCP1, LEF1, LPCAT3, LRAT, LRMDA, LRRC39, LRRN1, LRRN4, LVRN, LYVE1, MAMLD1, MAP3K20, MAP3K8, MAPRE2, MATN3, MB21D2, MBD2, MBNL3, MCOLN2, MCOLN3, MDFI, MMP15, MMP17, MOCOS, MTM1, MTR, MUC13, MYCN, MYH3, MYO18B, NECTIN1, NEXN, NIN, NIPAL2, NMT2, NOX4, NPPC, NR2F1, NREP, NTNG1, NTS, OCIAD2, ORAI3, PDE5A, PDE7A, PDLIM1, PIWIL1, PKDCC, PLAUR, PLEKHA7, PLEKHA8, PLEKHG1, PLEKHG3, PLEKHG4, PLEKHG4B, PLSCR4, PNPLA7, POU4F1, PPEF2, PPM1J, PPP2R5E, PRICKLE2, PRKD3, PRODH2, PSEN2, PSME3, PTK7, PTPN3, PTPRJ, PYGL, QRFPR, QTGAL, RAB3GAP1, RASSF3, RCC2, RGS16, RGS3, RHOU, RIMS4, RNF220, ROM1, RTTN, SACK1B, SAMD11, SCLT1, SCN7A, SCX, SDC1, SEMA4F, SFMBT2, SH2D4B, SH3BP4, SH3KBP1, SHISAL1, SIAH3, SLC10A7, SLC12A8, SLC17A4, SLC19A3, SLC25A18, SLC27A6, SLC6A3, SMYD1, SNX7, SOX13, SOX2, SPMIP7, ST8SIA6, STC2, SVIL, SYCP1, TAFA4, TANC1, TES, TEX15, TGFA, TGFBR2, TINCR, TMEM41A, TMEM63A, TNN, TPST1, TRABD2A, TSHB, TSPAN2, TTLL9, TXK, UACA, UMODL1, UNG, USP53, VANGL1, VPS37C, WNT3, WNT9B, ZAR1L, ZIC3, ZNF669

Column: 41467_2022_33140_MOESM5_ESM.xlsx-322320_3_data_set_6842449_rh6lh-NEU_Knn_m19
Caption: segregation, we identified pathways that are differentially weighted in each microglia subtype using gene module**2**  Supplementary Data 2
Genes (224): A2M, ABHD12, ACVRL1, ACY3, ADAM28, ADCY4, ADGRF5, ADGRL4, ADIPOR2, AIF1L, ALS2CL, ALX4, AMDHD1, ANO2, APBB1IP, ARAP3, ARHGAP25, ARHGAP30, ARHGEF15, ARRB2, B2M, BCAT1, BIN2, BLNK, BMP2K, BMX, BTK, C1QA, C1R, C1orf54, C2, C3, C5, CAPG, CASKIN2, CASP4, CASP7, CAVIN2, CCM2L, CD14, CD2, CD22, CD86, CDH5, CLEC1A, CLEC2B, COA1, COL6A3, COLEC12, COMP, CPM, CPZ, CRACR2B, CYP27A1, CYYR1, DAPP1, DVL1, EMID1, ENG, EPAS1, EPHA2, ERBB3, ERG, ERICH6, ESAM, EVA1B, EXOC3L1, EXOSC6, F13A1, FBLN5, FCN3, FERMT3, FES, FGD5, FGR, FLI1, FLT1, FLVCR2, FN1, FOXC1, FOXF2, FYB1, GAB3, GNA13, GPNMB, H2BC18, HAVCR2, HERC2, HIF3A, HK2, HPS3, HSPA12B, IGFBP7, IGSF1, IKZF1, IL10RA, IL13RA1, IL17F, IL2RG, IL4I1, IL6ST, INPP5D, IRF5, IRF8, ITGA1, ITGA6, ITGAM, ITGAX, ITGB2, ITIH5, KCNMB1, LAPTM5, LCP2, LEPR, LHCGR, LMCD1, LOXL3, LPXN, LSR, LY9, LY96, LYPD3, LYZL6, M1AP, MECOM, MFSD2A, MGST2, MLANA, MOSPD2, MS4A6A, MS4A7, MSN, MYOF, NCF2, NCKAP1L, NLRC3, NLRC5, NLRP1, NOS3, NOSTRIN, NOTCH4, NPL, OCLN, OTULINL, P2RY13, PALD1, PAQR5, PARP10, PARP14, PEBP4, PGM5, PIGZ, PIK3AP1, PKN3, PLAT, PLCB2, PLCG2, PLEK, PLEKHG2, PODXL, PTPN6, PTPRC, PXN, RASGRP3, RBM19, RBM43, RBM47, RBPMS, ROBO4, RP2, RUNX1, SAMSN1, SARM1, SELPLG, SEMA3G, SERHL2, SERPINB9, SH3BP1, SIPA1, SLC15A1, SLC15A3, SLC2A1, SLC37A2, SLC7A1, SLC7A5, SLCO2B1, SMAD6, SNX18, SNX29, SOX15, SP110, SP140, SPTA1, SYK, TBX18, TBXAS1, TEAD4, TEC, TFRC, TGFB2, THBS2, TIE1, TINAGL1, TNFAIP8, TNFRSF10A, TP53INP1, TRIM38, TRMT2B, TRPM6, UBA7, USHBP1, VASH1, VAV1, VNN1, VSIG2, VTN, WDFY4, WEE1, WWTR1, YOD1, ZFP36L2, ZFP69, ZPBP2, ZPLD1

Column: 41467_2022_33140_MOESM5_ESM.xlsx-322320_3_data_set_6842449_rh6lh-NEU_Knn_m20
Caption: segregation, we identified pathways that are differentially weighted in each microglia subtype using gene module**2**  Supplementary Data 2
Genes (121): A2ML1, ACOT12, ACP6, ADGRE3, AHNAK, AKR1A1, ALDH1A1, ALDH3A1, AOX1, AQP1, ARMC12, ARRDC2, ASB7, ATG16L2, BCL9L, C1QB, C1orf74, C7, CAAP1, CACNA1S, CBR3, CCDC15, CCDC174, CCNB2, CDC42EP1, CDK4, CDO1, CHRDL1, CIB3, CKM, CLNK, CMC4, CSPG4, CTDP1, CTSH, DDX56, DTHD1, DTYMK, EIF4EBP2, ENDOG, FAABTP, FAF2, FAM111A, FAM133B, FBXO45, FOXQ1, GBA3, GNRH1, GORAB, GPAM, GRAMD2B, HBB, HSF5, INSC, IREB2, KANK3, KANSL2, KCTD7, KDM8, LGALS1, LOX, LPAR3, LTC4S, LTF, METAP1, METTL5, MMACHC, MRAP, MT1X, NACC1, NDUFA3, NMRK2, NOC4L, NOXA1, NPC2, OVCA2, PCOLCE, PDGFRA, PFKFB1, PIERCE2, PLA2G6, PLEK2, PLIN1, PMP22, PPCDC, PYGM, RABL3, RANGRF, RASIP1, RBM42, RMC1, RNF214, RPGRIP1, RXRA, S100A4, S100A8, SERPINF1, SFRP4, SH2D2A, SLC6A9, SMO, SNCB, SNX5, SP2, SPACA9, SPAG4, TFPI, THAP5, TMED9, TMEM38B, TP73, TRIM13, TRIM39, TTN, USP50, UXT, VPS26C, ZNF285, ZNF438, ZNF565, ZNF850

Column: 41467_2022_33140_MOESM5_ESM.xlsx-322320_3_data_set_6842449_rh6lh-NEU_Knn_m21
Caption: segregation, we identified pathways that are differentially weighted in each microglia subtype using gene module**2**  Supplementary Data 2
Genes (91): ABCC11, ABHD4, AGR2, ANKRD37, ARMH2, ASB15, BRMS1, BTBD18, BUB1, C13orf46, C16orf46, C1RL, CARD18, CCDC188, CD83, CENPN, CEP55, CLBA1, CLIC5, CNP, COX7A1, DCLRE1B, DCT, DCTD, DNAJC5, ELANE, ELFN2, ENAM, FAM167B, FAM24B, FCGRT, FERMT2, GALR1, GALR3, GATA2, GDPD4, GNG5, GPR143, HOXB4, IFI27, IP6K3, KLK8, LAMP3, LAMTOR5, LIX1L, LRP10, LYL1, MCM4, MMP28, MYO3B, NKX6-1, NOD1, NPFF, NPW, OAS1, OSMR, OTOP2, PCDHB15, PDLIM4, PIM3, PLTP, POMK, POU5F1, PRLH, PRXL2C, RAB7B, RASSF2, RELL2, RHPN1, RSAD2, S100A1, SLC34A1, SLC39A5, SLC48A1, SOX8, SPMIP8, SPR, STEAP4, SYCE3, TEKT1, TMEM176B, TMEM273, TMEM45A, TMEM61, TMIE, TPM2, UBE2T, USP51, XKR8, ZFAND6, ZNF572

Column: 41467_2022_33140_MOESM5_ESM.xlsx-322320_3_data_set_6842449_rh6lh-NEU_Knn_m22
Caption: segregation, we identified pathways that are differentially weighted in each microglia subtype using gene module**2**  Supplementary Data 2
Genes (88): ACAP1, ACSBG1, ADGRG3, ADORA2B, AGT, ALDH1L1, ALDH2, AQP4, ATP13A4, ATP1A4, AXL, C16orf89, CAMK2G, CATIP, CD82, CDK2AP1, CHADL, CKMT2, CPED1, CPT1B, CSRP1, DBX2, DHODH, EAF2, EFEMP1, EFHD1, ETNPPL, F3, FABP7, FADS2, FAM107A, FGD4, FGFR2, FYN, GLI3, GPRC5B, HEPACAM, ITPRID1, KLF15, LFNG, LIPI, LMOD1, LRIG1, LRP4, MAP3K19, MAP4K4, MEIG1, MLC1, MSI1, MTMR10, MYOC, NFATC1, NTSR2, NWD1, OAF, PADI2, PARP9, PASD1, PLXNB1, PLXNB3, PPP1R3C, RANBP3L, RFLNB, RFTN2, RFX2, RFX4, RGMA, SDS, SLC12A4, SLC13A5, SLC15A2, SLC1A2, SLC38A3, SLC39A12, SLC7A10, SORBS3, SPACDR, TFCP2L1, TMC8, TMEM207, TOMM20L, TP53BP2, TRAF1, TRAF7, TTLL4, TTPA, TUSC2, WASF2

Column: 41467_2022_33140_MOESM5_ESM.xlsx-322320_3_data_set_6842449_rh6lh-NEU_Knn_m23
Caption: segregation, we identified pathways that are differentially weighted in each microglia subtype using gene module**2**  Supplementary Data 2
Genes (86): ADAMTS16, ADAMTS19, ADAMTS20, AMMECR1, APCDD1, ARHGAP9, ASPN, ASXL3, BMAL2, CD44, CDKL2, CENPP, CHRM2, COL8A1, CORIN, CPNE5, CRYM, DAZL, DCBLD2, EPHA1, FBN2, FHIP1A, FRZB, GABRP, GADL1, GNAO1, GNB4, GNG2, GPD2, HMCN1, HSD17B13, ITGA8, JAK3, KDM1B, KIF13A, KLHL1, LAD1, LHFPL2, MCM10, METTL4, MGAT5, MMP12, MOXD1, MSC, MYO1B, MYOCD, MYOD1, NOD2, NPSR1, NR4A2, NT5DC2, NTNG2, NXPH2, OGN, OMD, OPRK1, PBX3, PDE4DIP, PHLDB2, PPP1R12B, PRSS55, PTGER3, RBM20, RERG, RGS12, RIN2, SDC2, SH2D5, SHISA2, SLC17A8, SLC6A20, SMCHD1, SMIM43, SNTB1, SORBS2, ST8SIA2, STK32B, STT3B, SWAP70, SYNPR, SYPL2, TNFAIP2, TRPA1, VDR, WEE2, ZNF804A

Column: 41467_2022_33140_MOESM5_ESM.xlsx-322320_3_data_set_6842449_rh6lh-NEU_Knn_m24
Caption: segregation, we identified pathways that are differentially weighted in each microglia subtype using gene module**2**  Supplementary Data 2
Genes (70): ACCS, ACER1, ACSBG2, ADGRF3, ARSF, ASB5, C1QTNF12, C9orf153, CAV2, CDC25C, CLCN2, CNNM4, CSF1R, CTU1, DCAF13, DOK1, DPH7, DPP3, DTL, DUSP15, ELP5, EXD2, GHDC, GLB1L2, GTF3A, HELQ, HROB, HSPBAP1, HYAL3, IFIT5, IKBKE, IL23R, INKA1, LST1, MAGT1, MANSC1, MMP2, NCOA4, NLRP3, NPB, NRAP, OSCAR, PATL1, PIGF, PLAU, PLEKHH3, PRKRIP1, PTRH2, RBL1, REC114, RGR, RHBDD1, RWDD2B, SCPEP1, SDF2L1, SERPINE1, SLC22A7, SVBP, TAMM41, TERB1, TMEM17, TMEM170A, TMPRSS9, TNFSF4, TREM2, UBTD1, WDR18, YDJC, ZNF598, ZYG11A

Column: 41467_2022_33140_MOESM5_ESM.xlsx-322320_3_data_set_6842449_rh6lh-NEU_Knn_m25
Caption: segregation, we identified pathways that are differentially weighted in each microglia subtype using gene module**2**  Supplementary Data 2
Genes (55): APRT, ARFIP1, ATG3, C3orf18, CARTPT, CCS, CFAP57, CPNE6, CRIPT, DDIT4, ECM2, ERP44, ESRRB, FAIM, FKBP10, FXYD1, GADD45B, GRXCR1, HADHA, HSPA14, ITGB1BP2, KIF12, LPCAT1, MEP1B, MGAT1, MRAS, MYBPHL, MYH11, NAT10, NMB, NSL1, PACS2, PEX11G, PLAAT3, POLR2L, PPAT, PPP1R8, PRDM16, RPS27L, RUVBL1, S100A6, SH2D6, SKA2, SLC39A2, SNX11, SOX9, SYNPO2L, TBX6, TMEM170B, TMEM258, TSNAXIP1, UTS2, VPS16, ZCCHC2, ZNF627

Column: 41467_2022_33140_MOESM5_ESM.xlsx-322320_3_data_set_6842449_rh6lh-NEU_Knn_m26
Caption: segregation, we identified pathways that are differentially weighted in each microglia subtype using gene module**2**  Supplementary Data 2
Genes (56): AGMO, ANLN, ARHGEF10, BCAS1, C10orf90, C4BPA, CA2, CARNS1, CDH19, CLIC4, COLGALT2, DAAM2, DEPDC7, DOCK5, ERMN, FA2H, FMO3, FOLH1, GAS2L3, GATM, GPR37, HFE, KIF13B, KIF6, KLF16, LAP3, LPAR1, MAG, MAL, MBP, MOBP, MOG, NDE1, NINJ2, NKX6-2, NPHS1, OPALIN, PHLDB1, PIGA, PLAC8, PLD1, PLLP, PLP1, PPP1R14A, PRR5L, SELE, SH3TC2, SHROOM4, SLC45A3, SLC5A11, SLCO1A2, SOX10, TF, TMC6, TMEM144, UGT8

Column: 41467_2022_33140_MOESM5_ESM.xlsx-322320_3_data_set_6842449_rh6lh-NEU_Knn_m27
Caption: segregation, we identified pathways that are differentially weighted in each microglia subtype using gene module**2**  Supplementary Data 2
Genes (33): ALOX5AP, AMOT, CALML5, CHRNA3, CHRNA5, CNKSR3, COL4A2, CPT1A, CTSC, DISC1, ERI1, EVA1A, FSD1L, GABRR2, GPBAR1, HEPH, HHIP, JDP2, KANK1, LRRC75A, ME2, OTUB2, PPP1R14B, PTGS2, RDH12, RGL1, RHBDF1, RIMKLA, SAG, SLC6A6, SOX14, TMCC3, TNKS

Column: 41467_2022_33140_MOESM5_ESM.xlsx-322320_3_data_set_6842449_rh6lh-NEU_Knn_m28
Caption: segregation, we identified pathways that are differentially weighted in each microglia subtype using gene module**2**  Supplementary Data 2
Genes (44): ABCA8, AHCY, CHMP7, COL9A2, COQ5, CXCL12, DDX21, EIF2S2, EIF3J, EMP3, G6PD, HLX, ICAM1, ID1, IL10RB, KLF2, KXD1, LONP1, MESD, MPI, NAXE, NDUFAB1, NDUFAF8, NGDN, PGLYRP1, PIGX, POLRMT, POMT2, PSTK, RAB43, RHBDL2, RRBP1, SCGB3A1, SELENOM, SMOX, TCP11L1, TNFRSF1A, TRABD2B, USP16, WDR83, ZBTB17, ZC3H18, ZNF593, ZNF780B

Column: 41467_2022_33140_MOESM5_ESM.xlsx-322320_3_data_set_6842449_rh6lh-NEU_Knn_m29
Caption: segregation, we identified pathways that are differentially weighted in each microglia subtype using gene module**2**  Supplementary Data 2
Genes (41): ACSS1, ACTMAP, ADAMTS4, AMOTL2, AP2A2, BACH1, BET1, CACTIN, CAGE1, CD68, COX11, DHRS3, DHX34, EFS, ELF1, FAHD2A, FOXP4, GABPB1, GNL2, GSDMA, IAH1, ID3, ISCU, MED12, MRPS23, NDUFAF3, NME3, PM20D1, POLL, PSMB9, RAB22A, RNASE1, SLC8B1, TMEM208, TMSB10, TREX2, XAB2, YIF1B, ZFP36L1, ZNF26, ZNF703

Column: 41467_2022_33140_MOESM5_ESM.xlsx-322320_3_data_set_6842449_rh6lh-NEU_Knn_m30
Caption: segregation, we identified pathways that are differentially weighted in each microglia subtype using gene module**2**  Supplementary Data 2
Genes (42): AAAS, AMIGO2, BAHD1, BIRC3, BOC, CYTH2, DNAH10, DNLZ, EFEMP2, EFHB, EPHX1, F13B, GNB3, HNF4A, HOXD8, ISYNA1, KLF10, MAPK12, MRGPRF, NT5C3B, PLEKHB1, PMFBP1, POLR3C, PRRT4, ROGDI, SLC16A14, SPNS1, SSC5D, STK31, STRA6, STXBP2, TBC1D20, THTPA, TIMP1, TJAP1, TPRG1L, TRIM71, TSPO, TTC22, TWSG1, ZCCHC24, ZNF12

Column: 41467_2022_33140_MOESM5_ESM.xlsx-322320_3_data_set_6842449_rh6lh-NEU_Knn_m31
Caption: segregation, we identified pathways that are differentially weighted in each microglia subtype using gene module**2**  Supplementary Data 2
Genes (35): ABI3, ACSF2, ALPL, ATP5MF, BAMBI, C4orf51, CCT4, COL1A2, DDB2, FBLL1, GAL3ST2, GET3, GNAT3, LYSMD4, MEF2B, MRC2, MRPL52, PDE6A, PLIN3, POLR2I, PSRC1, RARRES2, RGSL1, S100A13, SEC22C, SF3B6, SZRD1, TCP1, TRMT10A, VMO1, YAE1, ZDHHC13, ZMYM1, ZNF547, ZWILCH

Column: 41467_2022_33140_MOESM5_ESM.xlsx-322320_3_data_set_6842449_rh6lh-NEU_Knn_m32
Caption: segregation, we identified pathways that are differentially weighted in each microglia subtype using gene module**2**  Supplementary Data 2
Genes (30): ACOT9, ARL3, BLMH, CAMP, CENPV, CPNE2, DDX60, DENND1C, EBAG9, EIF4A1, EPHB3, FABP4, FHL5, HES4, KRT14, LIMS2, MAPKAPK3, NELFA, NOP14, NSFL1C, NUDT19, PLPP5, PLPP7, PRAME, SMDT1, TOP2A, TSPAN11, UCP1, XIAP, XRCC6

Column: 41467_2022_33140_MOESM5_ESM.xlsx-322320_3_data_set_6842449_rh6lh-NEU_Knn_m33
Caption: segregation, we identified pathways that are differentially weighted in each microglia subtype using gene module**2**  Supplementary Data 2
Genes (19): ALKBH2, ANKRD34B, ARHGAP33, ASIC4, C2orf76, CCBE1, CSF1, CWC25, DGKK, ENPEP, GTPBP8, HMOX1, ITK, LAMA5, PAMR1, PECAM1, PFKFB2, TP63, WNT7B
